Source: Rummagene, which extracts columns of genes from supplementary tables. Genes are given as human symbols even where the study used another organism, and not in the table's order.

Genes (13): ASCL2, DCHS2, TRIM15, HOXA2, KRT23, SYNE1, FUT6, C8orf74, TMEM154, HOXA4, HMGA1, GAL3ST2, GJC2
Column: 13148_2022_Article_1406.nxml--Gene
Caption: however, these DM CpGs affected much higher numbers of genes and promoters (Additional files **2**)  Hypomethylated promoter regions in IMTRIM15ASCL2HOXA2HMGA1TMEM154KRT23FUT6GAL3ST2GJC2SYNE1C8orf74HOXA4DCHS2

Genes (148): LPP, ABCG5, EBF3, SLC39A9, TDP2, PAX5, SCPEP1, CFAP95, THG1L, DNM3, ADGRV1, GLI2, PDGFRA, RASGRF2, MUCL3, SIM2, AKAP6, CLEC16A, USP44, DAB1, CGAS, AFDN, KCNQ1, CLCA4, MYRIP, CAPN8, BOC, RPH3AL, PLD6, DGKG, DTHD1, BAHCC1, IRX2, SLC20A2, SEMA6D, MOB1B, MCC, FRMD4A, ANO3, TFCP2, FAM169A, MAL, HIVEP2, ABLIM2, ST6GAL1, B3GALT2, PIP5K1B, LRRC74A, TCF7L1, LRRK1, WDR25, UBE4B, FOXN3, GATA4, LDB2, GPC5, SPON1, WDR72, STIM2, PRKG1, BANF2, C2CD2, SKAP2, TRAK2, CYC1, TMEM212, AQP4, MUC5B, COL9A1, KCNH2, NECAB1, MEIS1, MME, STX6, ADAM23, SRCIN1, RNASE12, PARD3, ASAP2, OR4N5, FBN2, STEAP1B, CREB5, CYLC2, MBNL2, SMAD7, SPEG, PRIMA1, LRMDA, NSMAF, NFIL3, COG6, LRIG3, PALLD, SNX27, CDCA7, PDX1, SNTG2, UBE3C, UGT1A10, STPG2, ZNF154, GRIP1, MEIS2, NFIX, PHACTR1, MTO1, PAM, CAPN5, MNX1, RIMS1, STK39, SKIDA1, ISL1, TTC36, AP2B1, TENM2, SCIN, CNTN4, PIP4K2A, ARHGAP10, HOXA3, DCDC2C, PKD2L1, COL5A1, BIRC2, SLC35D4, SLC4A8, CDX2, TTC7B, PTPRN2, HOXA2, GATA3, SPOCK1, GNE, GATA5, PRPF31, GAS2L3, VWA7, SDK1, NKX6-3, PEBP4, PIF1, IRX5, GP2, CADM1, FTO, CHLSN
Column: 13148_2022_1406_MOESM7_ESM.xlsx-Antrum_vs_Corpus-gene
Caption: CpGs showing regional methylation differences irrespective of + W/R and -W/R treatment. Out of **7**  Additional file 7: Differentially methlyated CpGs between stomach regions and culture conditions

Genes (1100): RNASE12, GATAD2A, ITPR1, DCLK2, SLC9A3, B3GALT2, GATA5, OR10G9, PLEKHM3, C17orf78, SLC4A8, CCDC27, TESK2, RELN, CAMKMT, CXCR2, DCSTAMP, TRAPPC9, TMEM254, STX6, PNLIP, CSRP1, PCNX2, LRRC17, TMEM207, ZNF654, SEMA6D, GSE1, APBB2, PTHLH, SPPL3, ADAM23, SYNPO2, NRG1, ZSWIM3, LRRTM1, ATP10A, CDX2, GFRA1, LRRK1, HMCN1, HEATR3, MEIS1, NECAB1, DISP1, ASAP2, APOBEC4, ZNF385B, LRRC1, KIRREL3, RBM47, ZBTB16, PPDPFL, SPINK5, NEBL, EXOC5, MYO5A, OTX1, PIP4K2A, RNF13, SLC28A2, FFAR4, RPS6KA2, ST8SIA1, SIM1, TSPAN9, CDH23, ZNF521, CGNL1, IRX2, OR6C68, DKK4, PHYHIP, RFLNA, CLSTN2, GDPD5, KDM4B, CFAP61, SLIT3, SLC38A10, FCHSD2, FMN1, GJC2, SERPINE2, CCDC125, NKX6-3, FILIP1, KBTBD11, KIF21A, TCP11L1, IGSF9B, ANGEL1, GLI3, MTA1, SPTY2D1, SPTA1, CST7, ITIH5, FADS2, CUX1, NIN, LRRFIP2, C1D, MUC15, NRXN1, LRRC8B, KRTAP21-1, BFSP1, BCL11B, BMPR1A, KRTAP6-2, ARNT, CBL, TEX46, RPP25, KDM4C, LATS2, KLHL1, VAV2, DBNDD2, SMAP2, ENTREP2, FRMD4A, SLCO1B3, IQGAP2, RGS20, ZNF704, SAMD12, OR2B2, GRIK2, ADGRE3, POPDC2, EBF1, OR10T2, HOXB3, ASCL2, PTPRN2, SERPINB11, HORMAD2, HHLA1, LRFN4, TFCP2, PTPRM, OR7D2, ZSCAN1, WNT5A, KCNQ1, EIF3H, DPF3, NFIX, DEFB132, OR13C4, CLEC5A, KLHL5, DAP, CD28, CACNA2D3, PITX1, MTFMT, SLC6A1, HABP2, APLP2, HMGCS2, SH3BP1, FSTL5, EPB41L2, SLC5A11, HPGDS, FGGY, NPSR1, UBA3, KBTBD2, ARHGEF18, SLC35D4, XRCC6, COLEC12, ESR1, AGPAT3, CDH10, ODF2L, PROZ, STPG2, MORN1, IMPG1, IQSEC1, SCOC, LAMP3, HIVEP2, ATP6V1C1, SH3PXD2A, SMAP1, OR9A4, GEMIN7, SLC39A9, PCSK5, CARD11, NTNG2, ARHGEF7, ANGPT2, BRSK2, UST, NUP98, EYA2, ANO3, WWOX, PDZRN4, CYTH1, COL22A1, PLXDC1, CPNE4, ARHGAP15, ERC2, SELENOW, DKK3, RBM20, GPX6, GPC5, NRXN3, GALNT15, ANKRD55, DCPS, MITF, HTRA4, ADAM19, USP13, GPR157, EIF2AK4, HOXB1, UBR3, OC90, TPD52, SRP19, IRX1, RMDN3, UTRN, LEKR1, LRRC74A, HOXA4, OR6C74, IPCEF1, KRT28, PIGW, NCS1, THG1L, PCBP3, MEIS2, GGA2, SGCB, FBN2, ANK3, PEX7, MALRD1, TENM4, PAX5, SPEM2, ZNF106, TMTC1, ACACA, SEMA4A, TMED3, SYTL2, POU6F2, NSMAF, CNTN4, STIM2, ALPK2, FGD6, PRKCQ, TRAK2, PTGER4, FBXL8, EVA1B, ARHGEF28, LMF1, ATM, THSD7B, SMYD3, KNDC1, CACNA1C, TRIO, ST6GALNAC5, OPN5, ASCC1, ARHGAP10, ZBTB20, AKAP6, ATP13A3, SEMA5A, HMGA2, HTT, RNF150, LSM12, CYP27A1, RIPK4, AGAP1, NEIL3, LYZL1, PSD3, TNS1, EPHA4, PHGDH, GAS2L3, CD209, SOBP, CRCP, ERLIN1, IL7, ENPP3, AMPH, CADM1, ETS1, DCDC2C, LRMDA, FTO, TMEM178B, PCMTD1, NPFFR1, TDP2, NBEA, GRK5, MAP3K6, CACFD1, ATRNL1, FOXN2, EEFSEC, IGF2BP1, OR10X1, GJA3, GAS7, CEACAM20, CCL11, ZFTA, XXYLT1, SORBS1, TTC29, KCNE4, ARHGDIB, HTR3E, DNAH10, NEUROD6, CAVIN2, AGXT2, XRCC3, MATN2, CACNB2, CPVL, SIM2, MCTP1, CNTN3, HYCC1, SNX27, MNX1, MNDA, CYFIP2, LIMS2, MAD1L1, PRDM15, SENP6, TRIM44, UBE3C, STEAP1B, ELFN2, NXN, FAM81A, GALNT2, NFKBIZ, DUOX1, FAM117A, KCNN1, ATL3, ZMIZ1, PCDH15, POMT2, UNC5D, UBASH3B, BAHCC1, SNRPN, DPP9, FSD1L, GLI2, OR52N1, GHITM, MSI2, OR4N5, GATA4, ADAMTS2, OR5B12, ADGRD1, TPPP, PLPPR1, SLC20A2, PNMA1, NELL2, ALK, PDE4D, TRIP13, TOX, PI4KA, SMIM15, MCPH1, ZNF91, P2RY1, FAM169A, SNTG2, CAMTA1, CACNG6, TJP1, LDB2, KCNMA1, PPARG, GPSM3, SLITRK5, TMPRSS11F, ALG14, CACNA1H, OXR1, C3AR1, NADK, FRMD4B, SLC9C2, OR2W1, WDR25, CFDP1, SCIN, UPK1B, MROH2B, CEP350, RNF220, SYN2, GLT1D1, KCNIP4, SLC12A1, AQP1, CLCN1, DUSP16, NFIA, ZNF154, ADARB2, IRX5, CFAP251, SIK3, SGCD, MEF2C, UMODL1, SIK2, DEGS2, HSF2BP, KCNE3, RBM4, UTS2B, NUSAP1, TAOK3, SAMD4A, NUP214, KIAA2012, LINGO2, OSR1, BANF2, IL1RAP, MYBPC1, SCIMP, KCTD12, TACC2, SHROOM1, CHGB, CXADR, ZNF296, ITGBL1, XPO7, LRRFIP1, TSPAN32, BRCA1, IDO2, MTUS2, GDF2, GPER1, LRIG3, DCDC2, TTLL12, PREX2, ANKS1B, KIF26A, NRCAM, DNMT3A, NFATC1, INO80, CLTC, GPD2, CGAS, MYO18B, AUTS2, ASIC2, PDE1C, LRP1B, TMEM100, TSPYL1, ALS2, LAMA3, DENND3, PEBP4, C2CD2, PRSS23, GABRB1, CAMK1D, JARID2, MYH8, TCF7L1, TNFSF8, CHLSN, XRCC4, GNG2, KRTAP8-1, SLC23A2, ST3GAL1, PTN, TMEM131, ZNF273, DPP6, ELFN1, HOXA3, ITPRID2, LPP, CCDC80, GPM6A, ANO4, MGLL, WDFY2, HNMT, TFEC, GALNT18, DCTN1, PDZRN3, SALL4, GRM1, SNX5, GAL, DDO, ADCY5, B2M, RCAN3, NPR3, OR2Y1, LDAF1, AQP7, OPCML, CREB5, TMEFF2, GPC6, CAB39, ATXN1, POSTN, PGM1, MUC19, SHH, KIF26B, GSDMC, DGKG, CCDC32, SUPT3H, SGCZ, VHL, RASSF8, MMP16, ADORA1, GCNT2, AGMO, DRD1, OR13F1, CDK2AP1, DAB1, CYP26B1, FAT1, CMSS1, CCDC66, RPL15, CD82, OBSCN, HDAC4, DHRS4, SKAP2, IFI44L, MBNL2, DENND1A, STXBP6, GATA3, CRYL1, RP1, BICDL1, STK39, DNAAF5, SCD5, RPH3AL, DCP1A, GCNT7, CRISPLD1, RAB31, BRWD1, GABBR2, FSCB, ELOVL5, VPS13D, PIK3R1, NR5A2, PCDH17, SMAD3, FREM2, PTPN3, AKT1, MCC, KL, SKIL, ANTXR2, BTBD19, C22orf23, PPP2R2B, NRP2, SYT16, MME, GASK1B, MPPED2, PDGFRB, UQCC2, RBFOX1, SPRR4, GCNT3, PDE11A, TMEM108, MTIF2, FOXP4, RBPMS, MBP, SMAD7, KCNQ5, NAT8, RHEB, RGS5, NTNG1, ZNF423, PPM1L, SNED1, EBF3, SGCE, CHD7, LIMCH1, CTBP2, RYR2, LPA, TEKT5, CRACD, AQP4, CADPS, OR10J1, DENND10, PRKG1, COQ7, CDH8, GRIA1, USP44, BRINP2, TCF7, GSG1, FAF1, GALNT17, XPO4, CLEC16A, TCF7L2, MORC1, RASSF3, RPL30, GRAP2, MYO16, DIRAS1, PAX7, CFAP77, BICC1, PTPRG, ARID1B, TAB2, PIF1, MMP27, ADAM32, GALNT13, PDX1, DSC1, ADAP1, SLCO1B1, MECOM, TCF4, SLCO1C1, NR2F2, PAK6, NPY1R, FOXP1, SHQ1, DOCK8, MUCL3, MTO1, SRGAP3, ASB18, IRX3, SLC2A9, RYR3, KCNK2, MAP4K5, CTDP1, MTHFD2L, BOC, H4C7, MARCHF5, USP22, PRR16, BANK1, MAPRE3, EYS, NAV2, MAPK4, SAMHD1, FER1L6, FBXW7, ACOXL, TRERF1, DSCAML1, FNDC3B, PRPF31, NWD1, NEB, C8orf34, EXPH5, SGCG, DLG2, MGAT5B, EGF, TENM2, PKDCC, TNIK, GABBR1, TMEM178A, PCNX4, SEMA3E, SORCS2, EDIL3, ROBO1, VWA7, LRRC7, SVBP, VTI1A, KLF11, TFAP2C, EGFLAM, FGD5, ARMC3, TTLL11, PHLPP1, SCNN1G, RGS17, PTPN22, DOCK2, ZMYND12, GRIK1, RNF19A, APOBEC2, RHOD, AK5, CHL1, FOXO1, TEX2, CUX2, DPP10, CCNG1, RAB8B, ZHX3, BABAM2, MUC5B, NTM, SORCS3, CCBE1, LAMB4, TMEM212, SLC10A6, FOS, ZFPM2, ABCG5, RIMKLA, TMEM132C, PIK3CB, KCTD1, NSG2, HOXA6, CLDN12, CLCA4, HOXA2, PTK2, CCDC62, IFT74, SPRY1, MDN1, MCTP2, KLHDC4, ARRDC4, PARD3, NCAPG2, COL4A2, PLCL2, COG2, AFDN, RALYL, PRDM16, VEGFC, RAB27A, PDSS2, USP7, LRRC8A, SENP7, STIM1, ABTB3, POLH, SCPEP1, CA1, DTHD1, ABCC1, NFIL3, SLC8A1, SLC14A2, MYF5, TCIM, SLC26A9, ATF7, MBIP, VSTM4, ADA2, FOXN3, TBC1D5, SOX6, ADAM10, GDF9, FYN, GNE, FGD3, NT5C2, MAB21L1, LCP1, UQCC1, KANK1, DNM3, TUBGCP3, CDH12, CDC42BPB, MAPK8, DENND2D, CPNE8, BIRC2, TPM1, DTNB, ZEB2, TOGARAM2, PKD2L1, GAB2, TARBP1, DNAH17, TPMT, CAPN5, OCA2, OR51I1, ASB2, MAML2, OR6K6, ADAM12, SLC6A11, CAPN8, GOLM1, OR11G2, DLGAP1, PTK2B, TENT4A, ATOH8, ATF1, MCF2L2, TBX4, SRPK2, ADAMTS17, SMOC2, ACSM6, SGK1, KRT78, FPR3, RAD51B, FGF23, WDR72, SFRP1, EFNA5, ONECUT1, RALGPS2, PANK1, TNS3, MYO9A, TMTC4, SYT3, SLCO5A1, EXOSC10, AP2B1, TAFA5, ELOVL4, BCL6, LOXHD1, GOSR2, CSMD3, CFAP95, ZNF394, ERBB4, GMIP, PIEZO2, ATP8B1, URB1, ST18, PLAA, ETV6, IMMP2L, BMPR1B, ITSN2, RUNX2, PELI1, ZFPM1, SP5, SLC24A5, THEM6, MYO1B, NDNF, B4GALNT2, LRIG1, BMP7, GP2, FAM171A1, CYC1, THADA, GABRB3, MDFIC, FAT3, PIK3R6, MOB1B, ECHDC1, RBFOX3, NRDE2, MAML3, ATP8B4, DOCK3, HEXIM1, ADH1A, TBL1XR1, ABLIM2, TEN1, EEF2K, KIAA1217, TSPAN18, CRB1, COL5A1, ARHGAP25, DOCK10, ANKRD50, ZNF407, OR51B5, IFI27, PDIA6, YOD1, PRRC2C, ELMO1, TRPC7, POU2AF2, ZNF18, SDK1, CMIP, MEGF6, CATSPER1, CDH4, PDE9A, ABCA1, SLC5A12, RGS2, MAL, DYNC1LI2, CTNND2, RAB18, MTMR14, CRIM1, SNX24, AIG1, PAM, ADGRV1, TFDP2, CDH18, SYNE1, NALCN, SLC23A1, SLC35F3, DRICH1, MRPS27, TMED10, SHANK2, ECD, SASH1, ANK2, TCF12, SPACA1, SLC25A19, ST6GAL1, KCNQ3, RPS3A, KCNH2, ZFYVE9, CDC14A, PKNOX2, IRAG1, CELF2, UBE4B, FGF18, GABRG3, MTCL1, RABEPK, COG6, MYH9, SCN8A, EGFL7, MCM9, SLC1A2, PKD1L1, OR5M8, PRLR, ADTRP, LSAMP, ADAMTSL1, UBAC1, EPHA3, RBM46, RGS6, PRICKLE2, PHACTR1, GPR83, PPP2R3A, SPOCK1, CACNG1, DNER, HOXA1, ITGA8, TFF2, FNBP1, YLPM1, PALLD, NSMCE2, TNXB, CIT, CTNNA3, CPXM2, PKM, NTSR2, MROH6, NEFM, KY, TFAP2E, EYA3, PDE8B, OR11H6, OR8K5, CYLC2, RCAN1, SETMAR, TANC1, AKR1D1, B4GALT7, GRIP1, SLC22A3, STAB2, RPS6KA4, CDCA7, KCNQ2, SCN7A, RECK, NR2F1, RUBCN, TTC7B, SPRING1, DLK1, RIMS1, MTOR, SSTR1, SPON1, CSGALNACT1, ASB13, CWH43, CLVS1, PIP5K1B, RNASE3, RORA, PPIL3, MICAL2, VPS28, SRGAP1, FAM47E, PEX14, URGCP, BNC2, APOBEC1
Column: 13148_2022_1406_MOESM7_ESM.xlsx-Antrum_vs_Fundus-gene
Caption: CpGs showing regional methylation differences irrespective of + W/R and -W/R treatment. Out of **7**  Additional file 7: Differentially methlyated CpGs between stomach regions and culture conditions

Genes (274): PDE9A, ARID1B, GABRB3, BAHCC1, BMP7, RGS6, FSTL5, ZNF91, IQSEC1, ITIH5, PTPRM, GRAP2, B2M, NSG2, MYF6, RBM47, KLHDC4, GPSM3, PANK1, PGM1, LDAF1, MYO9A, ADAMTSL1, EGF, KIAA1217, TARS3, PLCL2, FCHSD2, PDIA6, SASH1, ALG14, NFIA, OBSCN, PDX1, SELENOW, SDK1, CYP27A1, PCNX2, SPEM2, CELF2, SLC24A5, HOXA4, WWOX, SKAP2, TSPAN9, CDH12, COL22A1, SLCO1B1, DEFB132, RFLNA, TEN1, LRRFIP2, SH3BP1, ADGRD1, MAML2, SCOC, RAD51B, FAM161A, TMEM108, NPY1R, SFRP1, LATS2, MBNL2, CAPN5, FBN2, SLIT3, GPC5, CYP26B1, DLGAP1, CAPN2, TNFSF8, SLC25A19, PRLR, KIF21A, RCAN3, AUTS2, CCL11, HOXA6, LRRC1, FAM171A1, FREM2, LIMCH1, ADTRP, ATF1, CDH18, ANK2, NUP214, ST6GALNAC5, TMOD1, SH3PXD2A, AGAP1, MEIS1, SBNO2, AK5, NRP2, RIMS1, NPR3, PLPPR5, MYO16, EPHA10, SIM2, ARRDC4, NXN, MTA1, FBXW7, HOXA2, SERPINE2, RGS17, MAP3K6, SPOCK1, CXADR, MTCL1, ITSN2, FRAT1, C17orf78, JARID2, RCAN1, ONECUT1, MCC, SLC35F3, DNAAF5, OCA2, PHACTR1, IRX5, PAX7, KRT74, EVA1B, NR5A2, OPCML, MEIS2, KCNK2, TJP1, TENM2, UST, HTRA4, OR2Y1, SRP19, TSPAN32, DAB1, PDE4D, PTHLH, PTCH1, KBTBD2, PKM, FOXN3, GABRA5, MARCHF5, NR2F1, NBEA, DPP9, CHLSN, ARHGAP10, ARHGDIB, TACC2, ACACA, ARHGAP15, LCP1, SAMD12, MYO5A, KLHL5, UTRN, SCIN, CDK2AP1, TRAPPC9, PITX1, PHGDH, LAMP3, PDE8B, HOXA3, MYO18B, ST3GAL1, PCMTD1, ZNF385B, POPDC2, LRRFIP1, MBIP, ZBTB20, BRCA1, TCP11L1, COLEC12, MYF5, CA1, RECK, TCF7L2, HDAC9, MAP4K5, MTOR, TEX2, PKNOX2, C9orf153, TTK, NRDE2, BMPR1B, POLH, MROH6, SLC23A1, EEFSEC, NCAPG2, TRIP13, SLC38A10, SVBP, RBM20, ABCA1, POMT2, STAB2, OR6C68, FOXN2, SLC1A3, ANO3, EPHA4, ETV6, LMF1, SRGAP3, ECD, SLC8A1, MTMR14, BMPR1A, CRIM1, SPEG, NFATC1, PLPPR1, ZNF682, PPP2R3A, MICAL2, PAX2, MAB21L1, SLC22A3, MAPRE3, SNX24, ANGEL1, MRPS18A, OTX1, C10orf90, RAB18, EYS, SLC28A3, NTM, HABP2, APBB2, EEF2K, ZBTB16, AQP4, KIRREL3, NPSR1, CREB5, PDGFRA, PIK3CB, FAM47E, ELOVL4, VWA7, GATA4, FSD1L, MITF, SLC9C2, SMAD7, AXIN2, CALN1, ACSM6, CHGB, PIGW, BORCS5, TEKT5, C1D, SLITRK5, FNDC3B, NDNF, PIEZO2, TMEM131, GAL, TMEM207, ABTB3, TEX46, CLTC, SLCO1C1
Column: 13148_2022_1406_MOESM7_ESM.xlsx-Corpus_vs_Fundus-gene
Caption: CpGs showing regional methylation differences irrespective of + W/R and -W/R treatment. Out of **7**  Additional file 7: Differentially methlyated CpGs between stomach regions and culture conditions

Genes (350): C2CD2L, VSNL1, ANKRD11, KLHL18, DSCAML1, SLC9A1, CRTAC1, FAM184A, CEP350, NAV3, TP53AIP1, WWP2, ANKS1A, NSUN6, ST6GAL2, AGAP1, ZHX2, DENND4C, SYN3, ZNF267, NCOR2, BPHL, FLNC, DNAJA1, NHSL1, CELSR1, HK3, ADAMTS6, PPP2R2B, PRR12, NPR3, SDK2, CMIP, PLXNA1, LRRC23, DCT, AP2A2, MAPK8IP2, MYO3B, CHRNA2, ZFAND1, NPAS2, LYRM1, LRTM1, GCM1, MAN2B1, AP3S2, TEKT5, CDIN1, QPRT, DPP6, RSF1, MYPN, KCNQ4, CORO2B, RFTN1, PRICKLE2, FOXN3, NKX2-4, SLC31A1, ASAP2, PCDHGA4, SGPL1, SCARF2, PRPSAP2, HMCN1, TMEM259, RAP1A, FGF6, OR5A1, TTLL5, IBTK, ESRRB, LIPC, TSBP1, ENTPD7, ZAN, BCL9, DRICH1, TMEM120B, ZBBX, RAP1GAP2, SCNN1A, ABCF1, VPS37B, FMN1, CLNK, PFN2, PDZD7, SCG3, SATB1, SLC7A6, THPO, COL3A1, MANBA, ANKRD44, MED13L, SMG8, CST3, PDE11A, DDAH1, GNAT1, THSD7A, TBC1D28, CTBP2, HTR7, DLX6, GALNT9, AHRR, ULK1, ZNF292, AKT3, HACE1, RAB3B, DALRD3, PAX7, SULT6B1, NR3C1, FAM181B, BMPER, LRRC43, ADCK1, CADPS2, GRM8, MROH2B, CGNL1, PPP1R12A, DPEP1, SPPL3, BTBD9, PLPPR5, CWH43, LRRC8B, DPYSL2, MMP23B, STAP1, RNF180, TUBGCP3, ELOVL4, TCEA1, PPP2R5D, RTN4R, PRRC2A, ZNF618, FAM227A, ZNF695, TMEM200C, TNRC6B, COL11A2, ZFHX4, ZNF766, STRIP2, TNXB, BAIAP3, PAG1, CELF2, NEUROD6, ICE2, PTGFRN, FOSL2, RBMXL1, ERMP1, KIAA0319, CLDN10, PLEKHA8, OPN5, CDKAL1, SPG7, UTRN, HS6ST3, DISP1, PTPRU, CYP7B1, FAM110B, PRKAR1B, KDM8, SAMD3, ZNF836, MAGI1, SACK1E, ABTB2, LHFPL6, GLIS1, CTNS, ADNP, ICA1L, GOPC, LRRC57, CLIP4, TTLL11, AZI2, PDZRN3, SYNDIG1, KRT85, PHLPP2, FREM1, SASH1, C6orf58, SETBP1, CTBP1, U2AF1L4, ITGB5, DYM, LRP8, MYOM1, CHD2, EMC4, ZNF200, GOLM2, CUX1, ERBIN, BEND7, FBN2, SEC24D, PLEK, WNT8A, FGFR2, SLC4A9, PADI2, CPED1, SOST, KCNJ16, IST1, TENM4, ABI1, BOC, OIP5, MYO5A, FOXP2, JHY, TTC3, GPBP1, GABRA5, GABBR1, MGMT, TLK1, TBCA, NANS, SH3RF3, MAD1L1, NDUFAF2, PREX1, ELFN1, YEATS2, LRRK1, PKHD1, RFC3, ODF4, STON2, ELSPBP1, TRDN, WDR49, GPAT4, NTSR2, FGD6, AQP11, TRPV1, RBM20, TANC1, CD2AP, SET, PRSS54, NCF2, TRPS1, QDPR, DNAI4, DTD1, EXT1, WDFY2, TDP1, XYLT1, TMIGD3, PDE3B, EHBP1, PRR5, JARID2, PALM3, FILIP1, SPOCK3, ZNF44, ILF3, MCUB, PRRC2C, TACC2, TMEM184C, CACNA2D4, PLCL1, HLCS, HRH1, MBNL1, ARMC9, KCNJ6, IGSF6, H2BC12, CAPS2, SKAP1, KCMF1, SRI, PTRHD1, ELAPOR2, CFAP144, COL5A1, SPSB1, TMEFF2, ST3GAL3, AIDA, TSLIG2, ERBB4, EPHA10, TSSK6, PSMD4, ATXN7L1, TLX3, SDHB, GALNTL6, OVCH1, YPEL1, ACAP2, CC2D2A, UBR2, ALX4, NALF1, PTX4, DLGAP2, INPP5A, B3GLCT, AKAP10, PHF11, TMEM217, GPCPD1, CTNNA2, RINL, C18orf54, PTPRN2, FNBP4, SRGAP1, TRAK2, POSTN, VOPP1, GRXCR1, SNAPC4, TBC1D9, DOCK4, CCDC124, ART4, NUDC, TENT5A, TUSC3, EPHA6, IRAK3
Column: 13148_2022_1406_MOESM7_ESM.xlsx-Antrum_-WR_vs_Antrum_WR-gene
Caption: CpGs showing regional methylation differences irrespective of + W/R and -W/R treatment. Out of **7**  Additional file 7: Differentially methlyated CpGs between stomach regions and culture conditions

Genes (670): MCHR2, RAD51B, OLFM1, CHLSN, ATXN2, SRP68, RAB5B, SHANK2, SPG7, AGO3, LMTK2, IQCJ, SPON2, AKAP8L, MAP2K4, ELL, SUGP2, NRF1, YTHDC1, TRAP1, CRK, TRIM39, KRT20, ELMO1, RHEB, FERMT2, MYOM2, SSU72, RAB3C, HLA-DQB2, CD180, SYNDIG1, PPME1, LMF1, STK17A, GMPR2, DOCK2, MINK1, NKX2-4, NEK11, MRPL14, DEUP1, CNNM2, TRAPPC9, PHF20L1, KCTD10, ZSWIM8, RBL2, CCL14, NUFIP2, C17orf78, RTL6, MAP2K5, ZBTB11, DNAH17, SH2D3C, NEU4, CDKAL1, ADORA3, PDSS1, P2RX3, SAXO1, PHF14, ZC3H3, RMDN1, CDH23, CTDP1, SPG11, UBE2B, ITGA2B, FAM180B, KDM8, GABBR2, MAN1C1, HAND2, SPEG, COA1, IL15, ZNF391, THADA, MEF2C, UTS2, NSMCE2, CPQ, GPC6, MATN2, CLTC, LMAN2, VPS13B, ZMYND15, MARCHF7, PRKD1, NXPE4, ZNF343, APOA2, BNIPL, ADAMDEC1, RB1, TCF4, CCKBR, CFAP96, SETBP1, AKAP13, GDPD3, DSE, PIK3C2B, ZFAND1, SLC6A3, MDFIC, RSBN1L, PTDSS1, ADAMTS10, CALCRL, PDE6B, FBXO41, IL40, NOS1, RPRD2, GLB1, CKB, GCNT2, RGL2, KDM2A, OR51B5, SOX8, OR10K1, VPS26A, SDCBP2, PALM2AKAP2, SLC8A3, WFDC10B, ASB1, MCC, PRKCQ, PPP2R2C, CBFA2T2, PTPRG, CYP1A1, GARIN3, ANKRD17, HMCN2, PRMT8, CEP131, GABRB2, SPART, TRAPPC11, HERC1, TLX3, CLU, FER, GTSF1, GCH1, PTPRN2, MUC4, GRB10, CAPSL, FBN3, VIT, CCDC88C, JPH3, ASGR1, CCK, RAB29, MBNL2, EGFLAM, DLG1, PCCA, ZNF311, ADAP1, ZC3H14, LMBR1, TNRC18, LMX1B, AHCYL1, JPH1, WDR24, ZC2HC1B, OVOL2, RALGPS2, MB21D2, UNC13C, SNTB2, TRNT1, PEG3, ASZ1, DDX17, CEP70, GLI4, SRGN, PCOLCE2, VWF, TCAF1, PTPRU, C4orf51, NKX2-6, DNMT3L, ADCYAP1R1, TBX4, SERPINA12, CLDN25, UBR3, ADGRV1, EPS8, TMEM232, PHLPP2, UFL1, CLCA4, KLHL7, SLC6A2, SCARF2, DST, QTMAN, CDK15, CTRB2, CARD10, JPH2, KCNJ1, PDE1C, MTAP, RTN4, HSPBAP1, PRKCB, FTO, PLXDC2, DAPK1, SCN4A, MYO15A, ASPH, ZNF536, POU5F1, ADAMTS17, MSH5, FGF22, CBLN4, RBPJ, OTOF, CHST11, SPOCK2, C18orf63, STK32C, WDR49, PCSK7, TBC1D22A, CRCP, RBM26, MYO15B, ASH2L, KLC3, BAZ1A, CYP1A2, TAP2, SPCS2, METTL22, BCAS2, NTN1, EGLN1, DCAF15, SVIL, RAB44, TENM2, STUM, ANK1, LRRTM4, SLIT2, NAPB, USP46, RPS6KL1, CDH17, CLIP1, CACNB4, DAAM1, PACS2, PAQR5, STAG1, RNF121, WDR81, WWTR1, SORCS2, RIMS1, ATP10A, AGRN, COLEC11, IL17C, KLHL12, TRPC7, C8orf34, SMYD3, NTM, CORIN, MPPED2, HSD17B11, SHROOM1, STX8, POLR3B, DIRAS3, FAM53B, TMUB1, PPP6R3, CRYAB, MEGF11, PAX3, XRCC3, FBXW2, TMEM154, TMEM132D, MYO5B, PPP5C, IDI2, MYO16, NFIA, PLEKHA7, ST8SIA4, ARIH2, DICER1, BAIAP3, HEMGN, IMPG2, SPAG9, TNFRSF19, PPP3CB, IL19, ATN1, PRRX2, LY96, MED16, AGK, NISCH, ST18, ERG, PPP1R16B, PLCB4, NOL10, KCNJ6, EYA2, ZC3H7B, CLASP1, SSTR3, SERINC2, RXRA, BSDC1, TFR2, GTF2F1, IGFBP7, INPP5D, MTHFD1L, TNPO1, DLG5, ETFA, SSH2, APBA2, SH2D4A, TMEM132E, NKD1, EIF4G2, CDK6, DERA, COPZ1, GAB4, CORO1C, ADCY9, SLC35D4, OR4D5, UBE2E1, DCAF4L1, HS6ST3, VPS18, FCHSD2, SIPA1L2, MPIG6B, FOXK1, ZNF790, DHX30, ZNF783, ACACA, TMPRSS6, DIPK1B, FAM184B, EPG5, FLT3, PAM, RNF10, ZSCAN26, TNFRSF10C, DCLK3, HSPG2, CD8A, SORBS1, PRR12, PIP5K1C, MGST1, COL25A1, SESN1, ADCY6, ITSN1, HDAC4, ATP8B4, TCF12, NPM2, CD86, DCC, BSG, ZNF558, TKT, MEST, KLHL26, ZSCAN5B, VPS53, GPANK1, ZNF710, SERPINA10, GMDS, COL6A1, RGS5, CCDC18, ZNF728, TNIP3, VWA3B, TJP2, NPHS2, NR5A1, IP6K1, WDR37, SLC16A5, CA3, NPBWR1, ZFYVE26, POU2F2, NADSYN1, SLC29A4, TNFRSF9, DKK3, DPF3, GPR141, CLEC11A, RPL8, UBAC2, OLFM3, HFE, RNASET2, RTN1, F7, BIRC7, NUCB2, SURF4, GJA9, CELSR1, ELK4, SERPINB11, NTNG1, PACC1, SLC9A9, SYNE2, SLC9C1, HMCN1, ANTXR1, DCDC2, SLC23A2, KLK6, SPDYA, MAPK8IP3, TH, CYP17A1, FAM169A, DPP9, PRKAR1B, CFAP77, FBLN2, SH3RF3, SNRPE, MTARC1, PDLIM4, ATXN1L, RAB30, BMP8A, CGB8, DCT, FAM20B, NUDCD3, TTC38, TTC29, TSPAN19, XRCC5, GHSR, SDK1, KCNG1, ENDOV, MAD2L2, HLA-DMA, ERO1A, QSOX2, COL1A2, ACVR2A, CDK1, FHIT, PLBD2, RAPGEF4, CYGB, APBB2, AGAP1, RASA3, LRCH1, CCR5, RANBP9, PML, KLF7, TRIM62, CFH, DISC1, GALK2, ZBED4, KCNJ11, ABTB3, STAMBPL1, TCERG1, KAZALD1, CCDC175, DPYSL5, AOX1, INSR, MCTP2, POLN, FAF1, BRCA1, ESRRB, GPHN, PCDH18, POU6F1, NUP210L, DIP2C, CELF2, AGAP3, PLEKHA6, KLC2, BAALC, PRKCH, KRTAP21-2, HPS3, GNAS, BRDT, BRF1, ADGRE1, ALDH8A1, AK8, PLA2G12B, APOC2, CDH22, PRDM13, CSMD1, CCER1, CHD7, WEE1, DOCK10, GPNMB, DHRS9, BPIFB1, KLK15, PIK3CG, CMTM4, PTPN4, FAM124B, PRLR, ACTN1, DIO1, SEMA6A, TSPAN9, PTPN1, ANKS1B, MAD1L1, DRC12, SCN1A, NFIX, ESPL1, SPTSSB, BANP, LRRC7, RPS27A, RNASE11, RASGRF2, TIFAB, MIP, ZSCAN30, ZNF283, NCOR2, LRP1, MUC5B, LMTK1, TAL1, NALCN, SYNE1, SOBP, TTF1, C9, TTC39B, FAM167B, SKOR1, ZIC1, DHX36, LIMA1, CREB3L2, GALNT2, RBFOX3, USP49, ABCA12, RGS7BP, CDYL2, PLAAT5, MLIP, CDH13, TM9SF3, WWP1, ABLIM2, ATP2B2, A2M, PHLPP1, TMEM108, LEF1, CAMTA1, KNDC1, ANKS3, ABCC4, TCL1B, GK5, CLCN6, PPM1H, ASIC2, MIPOL1, KBTBD6, AHRR, IQSEC1, PPT1, DDX18, FAM117A, MLPH, CD1D, SKAP1, FASN, GSK3B, KCNMA1, P4HTM, MRPS10, MYO1D, RAB11FIP3, FAS, PAPPA, RPL26, PDIA5, DAB1, NPAS3, SKI, DRC11, OR2L8, BTNL2, PPL, RAD21, PEBP4, PCSK6, TAFA2, TZMP1, SIPA1L3, HTN1, TSNAX, ZNF446, ERBB4, ZP2, PATJ, CBX7, SIK3, ZNF280A, ADGRB1, ZNF587
Column: 13148_2022_1406_MOESM7_ESM.xlsx-Corpus_-WR_vs_Corpus_WR-gene
Caption: CpGs showing regional methylation differences irrespective of + W/R and -W/R treatment. Out of **7**  Additional file 7: Differentially methlyated CpGs between stomach regions and culture conditions

Genes (157): TNFRSF13B, FZD2, MEGF11, CFAP45, TMEM26, LRRC27, RRBP1, EIF4ENIF1, DNAH17, KHDC3L, NFATC1, PRKDC, RRP9, PC, USP34, RANBP9, DST, ATP13A2, PTAFR, MRPS31, SEZ6L2, ARIH1, ZC3HAV1L, COA6, HACD4, SPAG9, MIOS, TEK, WNT3, ZNF133, STK32C, EHD1, BRD1, TRIQK, SSC5D, OLFML2B, RPS6KB1, ARHGAP19, CLMN, TDRD7, RAB37, NUP153, TDP2, UBE2O, PELI2, CSPG5, TTC21B, IL36R, DAAM1, ANKRD30A, NHLRC3, CCNT1, MED20, GNPTAB, MAP7, HPSE2, PSORS1C1, TRIO, KCNT1, NHEJ1, NTNG1, GPNMB, GPATCH2, RHPN2, ABR, BRF1, PTPN12, CHRNB2, FAM181A, ITPRID1, SPAG4, WDHD1, MCMBP, RNF222, GATA2, BRAF, TEAD1, SLC15A1, USH2A, FNDC3B, OSGIN2, SLC5A2, HDAC4, GIGYF2, DNA2, SNX4, SLC6A5, DOC2B, AZGP1, UST, SDHAF2, TUBB3, DOCK9, PRMT2, RMND5B, MLF2, AUTS2, ASPH, CLYBL, LMTK2, PI3, FAM47E, NPEPL1, GSG1L, ILF3, GRM3, SLC4A4, ANO10, SYNGAP1, PDSS1, ATOSA, PKP4, CACNG8, CDYL2, TMC4, COL23A1, TIPARP, CERKL, DNALI1, CORO2A, ZFYVE28, PDSS2, ARID5B, RYR2, AHRR, TBCD, CACNG2, LSM12, MAST4, SFSWAP, TLE4, TCF19, PIK3R6, MLLT10, KMT2E, SFRP2, CBLB, CEP192, LSP1, FAM107B, UBE3C, TSNARE1, NME2, DDHD1, LYN, RND1, NCK2, ABCD3, KATNIP, TMEM177, CTNNB1, SEPHS1, ECH1, BTN1A1, B3GALNT2, METTL23, TCEA3
Column: 13148_2022_1406_MOESM7_ESM.xlsx-Fundus_-WR_vs_Fundus_WR-gene
Caption: CpGs showing regional methylation differences irrespective of + W/R and -W/R treatment. Out of **7**  Additional file 7: Differentially methlyated CpGs between stomach regions and culture conditions

Genes (88): WNT3, PI3, COL23A1, B3GALNT2, CBLB, TBCD, DNAH17, CEP192, MIOS, KCNT1, LMTK2, MCMBP, ARID5B, TDP2, ZC3HAV1L, GNPTAB, MAP7, CFAP45, TSNARE1, CACNG8, TUBB3, DOC2B, KATNIP, PDSS2, CLMN, LSM12, SYNGAP1, RND1, USP34, NHEJ1, ARIH1, STK32C, PELI2, SFSWAP, SLC15A1, SNX4, RANBP9, RNF222, DNA2, AHRR, BTN1A1, UBE3C, PDSS1, OLFML2B, DNALI1, TRIO, SFRP2, TLE4, RHPN2, ABCD3, SDHAF2, ZFYVE28, GRM3, PSORS1C1, TCEA3, SLC6A5, TIPARP, BRD1, CLYBL, CDYL2, CCNT1, KHDC3L, IL36R, TDRD7, TMEM26, GSG1L, BRAF, MED20, TEAD1, ECH1, AZGP1, UBE2O, TTC21B, ANKRD30A, CHRNB2, SLC5A2, SSC5D, METTL23, RYR2, MRPS31, BRF1, UST, HDAC4, MEGF11, FZD2, HACD4, TNFRSF13B, SPAG4
Column: 13148_2022_1406_MOESM7_ESM.xlsx-Fundus_-WR_vs_Fundus_WR-UCSC_RefGene_Name
Caption: CpGs showing regional methylation differences irrespective of + W/R and -W/R treatment. Out of **7**  Additional file 7: Differentially methlyated CpGs between stomach regions and culture conditions

Genes (8): SIM2, IRX5, MEIS2, IRX2, GATA4, MEIS1, CDX2, PDX1
Column: 13148_2022_1406_MOESM10_ESM.docx-0-Gene
Caption: differential methylation of these genes at their respective promoter and enhancer sites (Additional file **10**)  Additional file 10: Validation of differentially methylated CpGs between stomach regions in published data sets

Genes (150): KIRREL3, NFIX, DPP10, C8orf34, SCN7A, B2M, AGPAT3, PTK2B, MYF5, PIEZO2, VWA7, MBIP, GLI2, BANK1, PRR16, THSD7B, MCC, BICC1, EYA2, SHH, THG1L, TAFA5, GALNT17, LMF1, RAD51B, NRXN1, ANO3, CARD11, MALRD1, KCNK2, GASK1B, SGCZ, CYFIP2, IRX5, BNC2, GPC6, LRMDA, HOXB1, WWOX, SKAP2, SCIN, UBE3C, FTO, EVA1B, CACNB2, SMYD3, DCTN1, IFI27, HHLA1, FER1L6, HOXA2, HOXA1, OPCML, ADAMTS2, MAB21L1, ROBO1, SDK1, UTRN, PALLD, BCL6, SPOCK1, PDX1, MAD1L1, HOXA4, UST, ADAMTS17, RGS6, SH3BP1, EPHA4, NRP2, MCPH1, CDH10, HOXA3, GPM6A, ZFPM1, ATRNL1, CELF2, GABRG3, PREX2, NRG1, CYP26B1, ATP10A, GSDMC, CHLSN, RUNX2, CNTN4, ITIH5, GABRB3, IRX2, SEMA5A, GATA5, PHACTR1, HABP2, PDE4D, NTM, PKNOX2, DNER, SEMA6D, MEIS1, NAV2, CMIP, GALNT13, GJC2, AGAP1, CRYL1, NPY1R, RBFOX3, SFRP1, ADTRP, AFDN, OTX1, RPS6KA4, TENM2, HOXB3, RHOD, LSAMP, CDX2, UMODL1, KCNIP4, SIM2, ZBTB16, TTC7B, MGAT5B, XRCC3, MCTP1, TRIP13, DGKG, SKIDA1, HORMAD2, NR2F1, NTNG1, GNE, SLITRK5, NKX6-3, PTHLH, NXN, ADAM23, NFATC1, MROH6, TCF7L1, BRSK2, ZFTA, DENND2D, COL4A2, ANKS1B, KLHL1, CACNA1H, NBEA, BAHCC1, FOXN3
Column: 13148_2022_1406_MOESM8_ESM.xlsx-Hypermethylated_genes-Genes
Caption: by hypermethylation or hypomethylation, respectively, comparing any two stomach regions (Additional files 2 and **8**)  Additional file 8: Differentially methylated genes between stomach regions

Genes (149): DSC1, PKNOX2, PSD3, HEATR3, ERLIN1, STK39, CD82, MME, CAPN8, OXR1, NEUROD6, H4C7, EBF3, ANGEL1, APBB2, GATA4, STX6, SPOCK1, AQP4, VWA7, TRIO, SETMAR, FSTL5, C9orf153, FAM169A, DDO, PELI1, PDX1, ADGRD1, SNX27, GATA3, PNLIP, CIT, PNMA1, MEIS2, PTPRN2, KIF26B, ZBTB20, FOS, PRIMA1, ARHGAP10, PRPF31, MAL, SRP19, HTRA4, DNAAF5, STEAP1B, C17orf78, ZNF385B, NCS1, CFAP95, RFLNA, SLC25A19, B4GALNT2, RPH3AL, MEIS1, CAMK1D, KIRREL3, SLC4A8, SCPEP1, RHEB, AUTS2, RNASE12, FOXN3, KCNQ1, CPNE4, LRRC74A, RBM4, PKDCC, DTHD1, ADAM32, TACC2, UST, GCNT2, SLCO1C1, LIMCH1, SORCS2, BANF2, KDM4B, OR6C68, FREM2, PGM1, CDCA7, IRX5, ECD, FNDC3B, SIM2, NECAB1, WDR25, DAB1, C2CD2, OBSCN, ABLIM2, MDFIC, NFKBIZ, MBNL2, BMPR1B, C1D, SLC23A2, PDZRN4, COL22A1, LCP1, PAX7, ANTXR2, ABCA1, PPP2R3A, CNTN3, SYNE1, ZNF423, MITF, TFCP2, GP2, CTBP2, ITPRID2, SNED1, UPK1B, ATOH8, UBASH3B, GABBR1, SLC9C2, DLGAP1, PTGER4, DCPS, FCHSD2, SMAP2, ST3GAL1, MUCL3, PIP5K1B, SCOC, NEBL, RIMS1, TRAPPC9, SDK1, ATP6V1C1, TUBGCP3, AQP1, CREB5, PHGDH, CEP350, ACACA, NSG2, CAPN5, FBN2, SLC8A1, TEKT5, ARHGDIB, SPEG, PHACTR1, ATF1
Column: 13148_2022_1406_MOESM8_ESM.xlsx-Hypomethylated_genes-Genes
Caption: by hypermethylation or hypomethylation, respectively, comparing any two stomach regions (Additional files 2 and **8**)  Additional file 8: Differentially methylated genes between stomach regions

Paper: PMC9801550
